Paper: PMC11960696
Source: Rummagene, which extracts columns of genes from supplementary tables. Genes are given as human symbols even where the study used another organism, and not in the table's order.

Column: Supplemental_TableS1_REVISED.xlsx-Pathways-gene
Genes (907): PRKAA2 TPBG PPARGC1A JAML CCR6 SCRIB ITGB3 FGF2 MRPS34 ARMC6 PAGE4 MRPS21 SDHC COX5A MRPL12 LTB4R2 NDUFAF7 DUOXA1 TMEM126B COX7A2 ESCO2 PTK2B MRPL24 PGK2 LACTB ADGRE2 SBDS PGAM4 MRPL42 MRPS26 LRRC24 NDUFC1 ME2 SCO2 DYNLL1 HDAC4 ACKR2 NOP16 IP6K3 CDC45 ABCC1 RRP9 COX10 MRPL38 PRXL2C BCS1L PTGIS MRPL49 ZNF580 PLXNB3 ALDOB ACOX1 EIF6 BIN2 PREX1 HRAS S100A4 MAP2K1 DDAH2 TICAM1 WDR77 CTNS ENO4 COA1 MTARC1 PDHB FOLR2 EPHA7 DAP3 PDGFRB NUP210 PFKFB3 IREB2 DOCK2 GRIN1 NRG4 NUP155 UQCC1 ATP5MJ TREM1 GAPDHS COX7B TMEM138 AGXT2 PTPRJ EPHB1 MRPL37 HPDL NUP133 CXCR5 CYP1A1 EGR3 POLE2 MT-ATP8 PLGRKT SCG2 DUOX1 PKM IDH3G HCRTR2 NOP2 CXCL6 NDUFS1 FES CXCR2 NDUFS2 CLEC7A P2RX4 ACAD9 MAOB P2RX7 MRPL13 SFXN2 IL17RA NDUFB11 RARRES2 TRAP1 PFKM NUP107 MRPS31 IL6 POM121C PROK2 MRPS6 ATPAF1 GPR183 SEC13 PIKFYVE FCER1G COX6B2 DCTPP1 ATP5PB MRPS22 SDHAF1 SEMA3E IDH2 PRMT3 ECSCR IFNG HBB GAS6 MLXIPL NDUFS6 KLF2 SIRPA NDUFAF2 HTR2A CDC25A PRKAG2 TRPM4 FOXK2 PIK3CB SEMA6B LEF1 ANXA1 MRPL10 MRPS14 EPHA2 MDK HMBS MRTO4 NOP56 COX20 MRPL35 MRPL30 PGM2L1 GAPDH MRPS5 COX5B NDUFAF1 ROBO2 MACO1 NUP214 ATPAF2 MPO MT-CO2 CCRL2 ROCK2 PLA2G1B DEFA1 NDUFB9 CHADL NTN1 ADGRB1 RALBP1 C3AR1 RAB27A HIF1A FPR2 NDUFB10 NDUFS4 ASS1 CFLAR ARHGEF5 DUOXA2 PDGFRA AGTR2 COX6A1 CORO1A ATP5MGL COX11 CYB5B NINJ1 FPR3 ATP5PF ABCD2 POP1 SEMA4F COXFA4 FEN1 MPV17L SFTPD CCL20 SCLY COX17 NDUFB6 PPP3CB LDHA FZD4 SLIT2 MRPS24 SLC12A2 ATP5MG ATP5ME PGAM1 NUP50 CASK MRPS23 UCP1 TNFSF14 CHRNA5 CXCL11 TRPM2 RAC2 BSG ZBTB7A CTSG UHRF1 NUP42 GRIN2A NUBPL COX18 RPP40 GCK FAM111B DNAI1 CXCR6 NDUFA3 NOS2 NRP2 SERPIND1 LGR6 JPH3 SLC4A4 PRKAA1 LSP1 MAPK14 COX7A1 NUP205 IDH1 CTPS1 RRS1 MRPL28 MRPL9 NDUFAF3 CMTM5 TNF WNT5A TIPIN MRPL52 TOR3A CLCN3 NDUFAB1 SLC25A46 VAV3 COX8A PNO1 SHANK3 S100A12 GBF1 SLC4A1 CCL28 ATP5MC3 MRPL11 CCR1 DUOX2 MT-CO1 RHO ATP5F1A PDGFB HRG SEMA3D NDUFV1 DOCK4 GRIN2C CH25H MRPS2 NUP37 SEMA4B CLN6 COA5 RAE1 MCIDAS SRP54 SUCLG2 SDHB GIT1 SEMA4A MRPS35 SAA1 LOX RPS19 ATP5PD FGF7 MRPL14 PGAM5 MRPS27 GAB1 SCO1 COX14 ATP5F1E ZNF205 CCL24 NDUFAF5 SDHA NDUFA10 TSPO UQCR10 SEMA3B MRPS15 NDUFA2 NUP188 PGM1 MRPL43 ATP5IF1 MOSPD2 L1CAM RNASE3 MRPL4 ITGAV MSMP ALDOA PRKAG3 MT-ND1 PSEN1 NR4A1 TYMP NDUFA1 ITGA9 RXFP4 NOX4 NDUFS5 CCL27 MCM2 GPNMB SEMA6D CYCS TREX1 SEMA3C AMOT MRPL19 MRPS33 TPI1 CCL23 MRPL22 EDN2 TNFSF11 HMGB1 NDUFA6 COA6 CYP8B1 MRPL27 RAC1 E2F2 C5 MRPL40 DDIT4 AAAS INAVA RCAN1 CXCR4 GPI SLC37A4 NUPR1 COX6B1 MRPS18C IL1B PIK3R3 PFKFB4 COX6A2 PTPRO SEMA3A XCL2 IL10 SMAD3 HK1 COA8 COL6A1 ARNT KLF4 FPR1 FH MT-ND4L NUP58 KIT RAC3 CCL26 OGDH UQCRC2 CHAC2 PPARA CALCA MRPL23 ROBO3 CMTM7 CCL3 CXCL9 EEF2KMT CCR8 PPIA CENPM NDUFS8 CD36 NDUFV2 PDGFA ALKBH1 MRPS18B PDE4B ARPIN MRPS17 AGTR1 MMP2 LRTM2 FFAR2 CMTM8 NDUFA8 MCM6 SUCLA2 POM121 RANBP2 PGF BPGM LGALS3 CCL13 MRPS16 NDUFA11 CXCL14 CCL22 TLR4 ROBO1 RTN4IP1 DPP4 CD300H COX15 PSEN2 NDUFB2 MRPL36 SEMA6A MRPL44 ICAM1 MAPK1 NUP88 PLEKHG5 ZC3H12A CCR10 RNASE2 SDHAF3 MRPL51 CCL1 ANOS1 CXCL8 ARHGEF16 ACO2 NUP98 ME3 CHGA CMKLR1 ESRRB MRPL34 SLC5A6 UQCR11 NDUFB5 NDUFB1 MRPS28 IGF1 PIP5K1C TEDC2 MRPL54 S1PR1 TPR FAHD1 CRK EDN3 PLXNA4 PGK1 DLAT NOS1AP TWNK RGN PLEC COX19 UQCRQ CX3CL1 MRPS12 TMEM177 CYBA BCAR1 FGF10 LPAR1 SLC5A3 CAV1 NRP1 RIPOR2 URB2 NDUFA9 NDUFB3 MRPS7 ATP6AP2 CXCL5 MRPL18 KHSRP NUP62 ATP5F1D IDH3A EDN1 MRPL3 RTN4R CS CCL18 HKDC1 MDH1 SDHD ALDOC AK4 NUP43 UQCRH CX3CR1 PLD1 PUS1 COLEC10 PCK1 ACTN3 CBFA2T3 ENTPD5 SEMA7A SEMA3G PGAM2 MRPS25 MDH2 CRKL SSBP1 SEMA5B PFAS RALA JMJD8 MCM10 POLG2 ITGB2 COA3 UNC5C NDUFA7 DEFB1 HOMER3 CCR5 DDAH1 ACO1 COX7C NRG1 GCHFR NEFL MDH1B NDUFAF6 VAV1 DNM2 CCL3L1 CMTM2 HK2 POLR1A NCKAP1L SCFD2 PTN TIGAR RAB13 CYC1 ENO2 MARS2 MT-ND4 UMPS ENPP2 GCKR CKLF CHAF1A UQCC3 AKT1 CCL7 HSP90AB1 NUP85 MRPS9 ODC1 DLD FGF8 CXCL3 CCL17 POLG PTX3 CCL5 HGF CCN3 MRPS10 CCN1 PRKCQ NDUFC2 NDUFV3 PRMT6 MIF NOS3 IGFALS MRPS11 C3 COX4I1 SEMA6C GPD1 HMGB2 INSR RTN4RL1 CYSLTR1 BMP4 CXCL17 ATP2B4 MRPL16 MRPL17 CCL16 MTARC2 MRPL45 APP ARG2 CCR3 ATP5PO NRG3 NCOR1 LYST RORA ACKR3 MRPS18A TAFA4 NDUFA12 FOSL1 CDC6 PFKP PFKFB2 PIK3CD UQCC2 SPR KGD4 PARK7 CREB3 SEMA5A MON1A MT-CYB HOXB9 SEMA4G FLRT2 SLIT3 CCR4 SNCA DPEP1 SLC18A2 AIMP2 XCR1 CCL14 COX7B2 SYK SLC2A6 GCH1 DHTKD1 ARRB2 CNR2 CCR2 RPL13A ATP5MC2 ATP5MK NDUFA13 MRPL46 WDR4 FARSB CSF3R NOS1 MT-CO3 GDNF CDC7 IL17RC ATP1A2 CD34 HBEGF NDC1 NDUFS3 TIMMDC1 SLC30A10 CYP7B1 BOP1 SLAMF1 MRPL53 SPHK2 CXCL2 CLU AUNIP S100A8 SDHAF2 UQCRFS1 MT-ATP6 UFSP1 TNFRSF11A IDH3B LECT2 GPATCH4 LBP DLST TSC2 MRPL41 FOXK1 GPR37 SPSB2 CCL25 PKLR CXCL10 WNT7B GRWD1 PSME3 NQO1 CMTM1 AZU1 FER PLAU MMP8 FBP1 SEMA4D EFNA5 COX4I2 PLXNA3 ENO3 COX6C ELAC1 MRPL55 UQCRB VEGFC FLT1 MRPL2 ECSIT FLRT3 SEMA3F SDHAF4 PRKCD CMTM3 POLR3H PFKFB1 NUP153 CXCL1 PDHA1 CLSPN PTGDR2 ANGPT1 VEGFA PRKAG1 NUP93 SPN ACKR4 CXADR WNT11 COX7A2L INS NTF3 PF4V1 COA4 SLAMF8 GLA BDKRB2 NUP35 CYB5R3 EDNRB MRPL47 CCL8 RIOX1 SLC43A2 RYK WDR35 MT-ND5 MRPL21 MRPL39 UQCRC1 PCNA MRPL20 ATP5F1C SUCLG1 NPPC NDUFB7 ELMO2 VEGFB EP300 ALOX5 CCL19 CXCR1 SEH1L CXCR3 NDUFB8 PIK3CG VCAM1 SCN1B RHOG NDUFB4 SLC27A4 PPIB CCL2 NUP160 VEGFD TLR6 CCN6 PIK3CA MRPL32 IL6R HSP90AA1 CDCA7 OPN4 NNT TTF2 SLC25A33 S100A9 PYCR3 PKD2 ZBTB20 ATP5F1B PIK3C2G C5AR2 SOD1 POP5 CCR9 PDHA2 FOXRED1 MRPL1 LRTM1 LGALS9 PLAUR MT-ND6 CYP1B1 CCL21 RHOA MT-ND3 GALK1 C5AR1 OGDHL CCR7 PIP5K1A NDUFS7 PTGS2 XCL1 CXCL16 ASF1B MYOG SEMA4C NUP54 SURF1 IL16 CD47 ADAM8 CXCL12 MRPL50 CXCL13 TGFB2 COA7 PTAFR PF4 PCK2 CORO1B WDR1 PARVA CCL4 MTOR MCM4 APOA1 ABCD1 MRPL33 MRPL48 PFKL OGT MT-ND2 ITGA1 NDUFA5 MRPS30 ENO1 HSD3B7 PIGW RXFP3 PLP2 ADPGK MRPL15 FYN CCL11 CYP1A2 MET PPBP JAK2 ATP5MC1 SLIT1 HK3 NDUFAF4 PLA2G6 SOD2 CCL15

Column: Supplemental_TableS1_REVISED.xlsx-Regulatory_genes-gene
Genes (64): FASTKD4 PPARGC1B DRG2 GRSF1 POLRMT CAMK4 RPUSD4 JUND CEBPB ATF2 DAZAP1 TUFM TFAM LRPPRC MTO1 SIRT1 MRPL57 TDRKH CLK1 LSM3 NHP2 TFB2M NOS3 SLIRP NFE2L2 TIMM8A PTCD1 MTIF3 NELFE ERAL1 MTERF1 TIMM13 RNASEH1 MRPS7 PTCD2 SPRYD4 PTCD3 MTERF2 TIMM9 MTPAP MTERF3 SSBP1 PSMA6 JUN YY1 MEF2D NFATC1 NOA1 TIMM10B MTIF2 GFM1 SECISBP2 MRPS17 TFB1M MCTS1 RNASEL EEFSEC NRF1 PPARGC1A GFM2 LSM4 TIMM50 TIMM10 MTG1

Column: Supplemental_TableS1_REVISED.xlsx-Anolis-Unnamed_6
Genes (425): DDIT4 EPHA7 RGN MDK MAPK14 MRPS14 SEMA3D UMPS UQCRC1 MRPS22 SERPIND1 PFKL PFKP POLG MT-ND1 MRPS10 WDR35 PIKFYVE ALKBH1 ACOX1 IDH3B AKT1 ENO4 HSP90AB1 KHSRP ACKR3 P2RX4 PARK7 P2RX7 MTARC2 MRPL24 C3AR1 PRKCD MRPL3 LGALS3 PGAM2 ACKR4 MRPL48 HMBS ENO2 MRPL27 OGDHL FOXRED1 ATP6AP2 ITGA1 MRPL35 NDUFS2 CYP1A1 LGALS9 PFKFB3 IL17RA COX15 NDUFB6 ATP5F1C ACO1 IL16 RIOX1 CORO1B PLD1 FZD4 OGT MRPL12 MT-CYB NOS2 FYN CYP7B1 MT-CO2 NDUFA6 NOP16 MRPL32 FH OGDH CRK UQCR10 CASK ANXA1 NRG1 ALDOA ECSIT LYST HSP90AA1 IDH3A PIK3CA PLEC AGXT2 LRTM2 ENO3 JAK2 GPI DYNLL1 SEMA4G MT-ND6 CD47 DLAT ENO1 EIF6 TPI1 ABCD2 MRPL28 FLRT3 CHAF1A PRKAG2 DAP3 TIPIN NDUFAF1 FBP1 GCK PNO1 PLA2G1B RCAN1 SUCLG1 MRPL4 ATP5F1A ATPAF1 MT-CO3 LEF1 CTPS1 COX11 DUOXA1 PCK2 NDUFS3 MRPL2 MRPS15 TMEM126B ALDOC COA1 ATP5PD MRPL40 GAPDH COX20 MT-ND2 IDH2 HK1 NRP2 PGK1 PYCR3 GBF1 FAHD1 SOD1 DDAH1 PLXNB3 CD34 SUCLA2 PGAM1 ATP2B4 PDHB NR4A1 LPAR1 PCK1 CYB5B ATP1A2 SEMA4B SEMA6C PGAM5 ABCC1 NDUFAF3 SDHB ROBO2 PFAS CMTM3 NDUFAF2 NDUFA1 IGFALS MRPS12 NDUFS6 SEMA3E LSP1 RTN4IP1 FLT1 NUP153 UQCRH NEFL EP300 PDGFB MRPL15 ITGB2 GRWD1 SDHA PLXNA4 RAC3 MRPS27 NUP50 DLST PRKCQ MRPL54 PFKFB1 ATP5PB PTGIS MAOB TSC2 PRKAG1 GAB1 NDUFA10 NNT MCM4 CMTM7 MOSPD2 MRPS9 HMGB1 GLA ARG2 COX4I1 UQCRC2 HK3 MMP2 ACTN3 NDUFB7 POLR1A NUP88 NOS1AP VEGFA MRPL45 NUP133 PGM1 RPL13A PIK3R3 MRPL46 PPARGC1A ADGRB1 UQCRB SEMA6B HKDC1 PTN MT-ATP6 MRPS7 SEMA6D ASF1B CLN6 RTN4RL1 DLD HOXB9 NDUFA2 ARHGEF16 LGR6 GRIN1 GPD1 L1CAM NDUFA5 CFLAR COX7C COX7A2L MRPL50 MRPL37 SLC12A2 NUP205 AMOT NDUFS1 ATP5F1B SCG2 ENPP2 ITGAV RAB27A NDUFV1 SEMA4D NUP107 COX6B1 MRPS5 DPEP1 ACAD9 MRPL38 GDNF FOXK2 NDUFV2 SMAD3 SLC4A4 APP RALBP1 NDUFB10 IDH1 PIK3CB HRAS ROBO1 TRAP1 PSEN2 WDR1 MT-ND3 SEC13 MDH2 UQCC2 MRPS21 ATP5PO COX6A2 NOP56 SOD2 SLIT1 SSBP1 NOP2 MRPS31 HMGB2 ATP5PF PCNA NUP93 RANBP2 LOX ODC1 POLE2 GAPDHS NDUFA12 WNT5A INAVA UQCRQ HBB DPP4 VAV3 NRP1 CBFA2T3 LACTB FOSL1 TSPO DHTKD1 AIMP2 SCO1 CYC1 IDH3G CLU MRPL16 ATP5MG PPIA RHOA CD36 ARHGEF5 COLEC10 ROBO3 NDUFB8 MRPL49 FGF7 ROCK2 FGF2 DNM2 MRPL18 PIK3CD EDN2 RAC1 NOX4 TICAM1 PTPRJ NQO1 CLCN3 MTOR PTPRO PTX3 PFKM CCN6 PPIB JMJD8 SUCLG2 PLAU COX5B NDUFB5 NDUFA8 SEMA3F MRPL51 MT-ND4 PUS1 HIF1A SLC4A1 CYP1B1 RYK DOCK4 MT-CO1 E2F2 TOR3A UQCRFS1 EDNRB RALA SLC27A4 PPP3CB ENTPD5 MSMP COX5A SNCA MRPS30 MRPL1 PPARA PKM HDAC4 CORO1A SLIT2 CKLF NDUFB1 MRPS6 MRPL20 CYBA C3 MRPL43 ATP5MC3 SLC25A33 PTAFR MDH1 SLC37A4 SCN1B PRKAA1 HK2 NDUFB3 NOS3 NDUFS5 ACO2 MCM2 COX4I2 ALDOB GAS6 CYP1A2 MT-ND5 COA7 PFKFB4 CTSG CHGA SLC18A2 GALK1 SEMA6A SLC5A6 ATP5F1D RTN4R TPR CLSPN NUP54 SYK NTN1 ANOS1 MARS2 MRPS18A CS PDHA1 NUP85 CXCL14

Column: Supplemental_TableS1_REVISED.xlsx-Drosophila-Unnamed_6
Genes (465): WFDC3 NUP88 MRPL16 CDC45 PGP OGT PDK1 EXOG RTN4IP1 NUP42 CYC1 TPR NOP2 CDC6 GPI CHAC2 KLF2 MCIDAS PSME3 DAZAP1 NDUFB11 EEFSEC NDUFB5 COQ5 SUCLA2 LRPPRC MCTS1 TTF2 NDUFA6 SLC27A4 MRPS25 AGXT2 DRG2 NUPR1 COX11 NDUFV1 POLE2 CDC7 PLOD2 PRMT3 NUP98 UQCRB TRMU COX4I1 DLG1 MRPL12 POP1 CTNS PFAS COA8 CDC25A NDUFA9 NOS1AP TMEM177 KHSRP GPT PCK2 HSPD1 HSP90AA1 ALDOC JUN NDUFA7 ODC1 IDH3B MRPS30 ZC3H12A FOXRED1 GID8 MRPL49 MTERF3 ITGB2 PCK1 DLD NRF1 NUP50 MRPL13 SECISBP2 DUS2 SLC25A12 CLCN3 RORA MRPL54 SCO1 GRIN1 UMPS IRS2 MRPL24 NDUFC2 HNF4A TPI1 TIMM9 TRPA1 MRPL47 MTPAP TMEM126B MRPL37 MRPL4 MRPS7 MRPS17 CD36 PGM1 FBL HBB NDUFS2 NUP35 SLC25A10 MON1A SEC13 YY1 METTL17 MTERF1 MRPL32 TRMT10C ALKBH7 ATP6AP2 MTARC1 NDUFV2 MPV17L PFKFB4 NDUFA10 HSD17B10 NDUFAB1 NDUFAF4 POLG NUP205 MRPS12 PSMA6 KCTD11 NDUFB8 SDHD FEN1 ACSL5 GBE1 JMJD8 NUP54 NDUFAF6 FAM162A PPP2R5B HDDC2 SIK1 MDH2 MRM2 ENO2 NDUFA12 NDUFS6 PIK3R3 CYB5B SLC37A4 ARMC6 SURF1 NUP133 MRPL50 PDF AK3 MPO UFSP1 MRPS24 HMBS RAE1 UBE3A NDUFA1 SPG7 TIMMDC1 OGDH DBI CBFA2T3 MCM2 ARNT GAPDH PPP1R3C MRPL48 CFLAR DLST HEMK1 SUPV3L1 NDUFS1 MRPS23 HDC NDUFB7 COA5 GRSF1 SIN3A MDH1B CLSPN MTG1 ECSIT NDUFB3 POLR1A PTCD3 TSPO MRPS28 TWIST1 TRMT61B IDH3G AAAS COA1 MRPL19 MST1 ELAC2 GPATCH4 TSHZ3 GFM2 UQCRQ PARK7 BOP1 PPARGC1B SPSB2 SULF1 GPD1 SDHAF4 NDUFB10 MRPS26 MRPS18B CEBPB MRPS35 NDUFB4 EP300 DDB1 FMR1 MT-CO2 PIGW TWNK BNIP3L MRPL41 MRPL21 YME1L1 NDUFA11 PUS1 RAC2 GLUD1 CLEC7A SPR SLC2A3 PLIN5 TREX1 PPP4R3B SDHC PER2 SIRT6 MTO1 UQCRFS1 TIPIN GLA PGAM1 DUOXA1 DDX28 ABCD2 G6PC3 PFKM HMGCR SIRT7 ZBTB7A MRPL45 CREB1 PC TRMT2B MRPS2 MRPL23 MCM4 PGAM5 GPD2 RNASEH1 KAT8 HIF1A MRPL36 CA9 NDUFAF1 BCS1L ARG2 COX7C MRPS31 CPT1A WDR35 RGN WDR4 MRPS16 MRPL38 ATP2B4 COX6A2 KYAT3 COX6B2 ROCK2 NDUFA8 SDHA IDH1 NDC1 MRPL18 MAOB KLF4 SDHAF3 BHLHE40 FBP2 PRSS53 NOA1 PROC TIMM8B MRPL20 AUH TUFM ATPAF2 TOR3A MRPL28 WDR5 ATPAF1 USP7 MRPL2 SOD1 NDUFAF7 ACACB DAP3 SLC5A6 EIF6 MRPL15 NFXL1 SLC5A3 POP5 FASN TIMM50 MLST8 AIMP2 PPFIA4 PDHA1 MRPL46 SDHAF2 PINK1 DHTKD1 STK11 MRPL14 EFNA3 RRS1 CLK1 MRPL51 PYCR3 REXO2 SND1 ERAL1 UQCC1 ASF1B GBF1 MRPS27 CCNG2 MRPS10 NDUFAF3 RRP9 PNO1 MRPL3 KAT2A NDUFS8 PDHB MRPL43 GOT1 KDM3A LRP1 SLC2A1 MRPS33 NFIL3 ERO1A POLR3H GK MRPL40 NUP107 NUP188 MRPL39 MMP8 FARSB MRPS15 MRPL52 MNMIP1 ATP5PF NUP58 MRPS9 MRPS14 CTU1 NUP93 PCNA APP MCM10 SLC16A3 MRPS18A MRPL9 NDUFS4 EEF2KMT TRNT1 AKAP1 SLC4A4 ME2 GRWD1 MRPL11 MRPS22 MTRES1 MTOR COX10 DDC COX5A COX18 LSM3 PRKAA2 TIMM13 NUP43 WNT4 NDUFAF5 SEH1L NDRG1 POLRMT COA7 ENDOG SDHB HSF4 SUCLG1 RAB27A NDUFA13 COX5B NDUFA5 AK4 NUP155 GFM1 CS ESRRB SSBP1 SLC25A11 NOP16 NUP160 TRAP1 UQCRH DDIT4 CRTC3 MTIF2 SLC30A10 ATF3 COX15 NUP85 MRPS11 NHP2 SIRT1 SFXN2 HK2 MCM6 SPHK2 NUBPL MARS2 NDUFS7 DNLZ NDUFB9 BPGM MLXIPL MRPL22 IDH3A MRPL35 SUCLG2 RPTOR PNPT1 SOD2 ACO2 DDAH2 MRPL44 HTR2A POM121C TACO1 GCH1 PGK1 RRAGD E2F2 DYNLL1 COQ3 NUP37

Column: Supplemental_TableS1_REVISED.xlsx-Xenopus-Unnamed_6
Genes (728): RTN4RL1 OGDH COX10 MRPL38 C3AR1 GFM2 NUP188 NDC1 NDUFB2 C3 GIT1 HMGB1 MAOB FGF10 NDUFA7 GAPDH ALDOA NOP56 NDUFA2 TSPO PGAM2 CRK HTR2A SURF1 CDC6 NCOR1 CCN1 CS NDUFV1 SRP54 TRMU CHGA NUP88 MRPS16 COX11 CYP8B1 MRPL57 NDUFAF5 NDUFS8 SCLY PRORP PKM CTPS1 UQCR10 HEMK1 MRPL34 BMP4 LRRC24 IL1B ATP5PB GRSF1 AK2 RAB27A ITGB2 CRKL TGFB2 PIK3CA ECSIT FES MCM10 PPP3CB ACO2 KYAT3 PREX1 POLE2 GCK COA6 SEMA5B MRPL22 HDAC4 SEMA6C NRF1 PKLR PDGFRA RNASEH1 AUH CAV1 FASTKD4 GRIN1 MRPL32 ALOX5 CYP7B1 DRG2 HDDC2 EDNRB PTCD2 MTOR DDIT4 EDN2 VEGFC TTF2 NDUFA10 NUP93 VAV3 IDH1 MT-ND4 KIT SEMA4D IDH2 HRAS NFATC1 YY1 DHTKD1 CASK FYN VEGFD SLC27A4 COA1 GPR37 MRPL49 PPARGC1A CLSPN SEMA6A PGAM5 JMJD8 NDUFB5 NDUFA12 SDHC DPEP1 MRPS22 PRMT3 GAS6 HK2 SLIT1 VAV1 MRPS17 PLXNA4 PYCR3 EPHA7 NDUFS3 CMTM3 DLST EPHB1 PARK7 SEMA3D CTU1 MRPL48 HMGB2 RALBP1 COX4I1 DUS2 PIP5K1C FLRT3 COA4 PRMT6 MRPL27 RIOX1 MAPK1 TWNK UQCRC1 SEMA3C NOS1 POLR1A SEMA3A CDC7 COA5 LEF1 NQO1 MRPL17 NDUFC1 TIMM8B TSC2 UQCRB NDUFS5 HBEGF HSD3B7 ATP5PO UHRF1 APP DHX30 RAB13 NUP153 LRPPRC MDK PTK2B COX7A2L SCRIB NELFE NFE2L2 TPI1 PGM1 AKAP1 LYST INS UQCC1 TUFM COX15 MYOG PDGFRB ATP5F1D ATPAF1 PIK3R3 MT-ND5 PTN SLC4A4 UQCRFS1 METTL17 ATP2B4 NUP37 PFKFB2 COLEC10 GPD2 PROK2 ALDOC ANOS1 MT-ND1 C5AR2 GAB1 NDUFB6 TLR6 PTGIS CH25H NDUFAF3 LGALS9 CDC45 CCN6 MMP2 OPN4 KLF4 PTPRO PPARGC1B MT-ND6 ROBO1 MRM3 PCK1 TYMP CNR2 CLEC7A DOCK4 ROCK2 NOA1 IREB2 PGK1 NDUFS1 POM121C MRPL35 MRPS24 PDHB MLXIPL POLRMT NDUFA11 MRPL12 CRTC1 GFM1 RYK NDUFS4 HNRNPK VEGFA ABCC1 TIMM10 CLK1 MT-ND2 SLC12A2 MAP2K1 SDHD MRPL1 MDH1B MRPL16 IL16 CAMK4 MRPL18 RPL13A NRIP1 NEFL WNT11 JPH3 COX18 SCN1B ME2 COX7C NDUFB10 MRPL37 ASMTL MRPS11 CLN6 FZD4 SEMA4A SMAD3 MRPS12 NRP1 GCHFR DUOX1 ATP5PF NPPC NDUFC2 AMOT MRPL43 CENPM CHAC2 AFG3L2 ENDOG SYK GPATCH4 ZBTB20 ACKR3 MRPL13 SEMA3B DLD MRPS35 SLC43A2 TNFSF11 COX5B SEH1L RIPOR2 MACO1 SDHAF3 ATP5MC3 PLA2G6 ATP5F1B ARHGEF16 PGM2L1 MTIF2 MRPL40 TRNT1 ATP5F1C MRPL36 ESCO2 ATP5F1A NDUFA5 TEDC2 ENPP2 NUP42 CCL23 CYB5B POP5 ROBO3 NOS2 UQCRQ MRPL20 CYP1B1 HMBS PLAUR LSP1 SIRT1 ENO1 MRPL4 APOA1 NUP107 INSR NUP155 IL17RC CMTM5 NCKAP1L GUF1 CYP1A1 TRMT2B NUP54 FGF2 MTARC1 SUCLG1 RORA SECISBP2 UQCR11 WDR35 ACO1 TOR3A FLRT2 NDUFV2 MDH2 WDR1 NUP133 CXCR5 LSM4 OGDHL NDUFAF7 TIMM8A BCAR1 MIF POLR3H SHANK3 MRPS23 TAFA4 ADAM8 IDH3B AGXT2 FBP1 TIMM50 MEF2D CLCN3 ADGRB1 AGTR1 MDH1 CDCA7 PGAM1 HRG PCNA PSEN2 SEMA6B JAK2 CFLAR HK3 MOSPD2 EIF6 CYBA NUP160 ADPGK MCM6 HSD17B10 RRP9 MTIF3 MTG1 EEFSEC RANBP2 PFAS NNT NDUFA1 NOP16 KAT8 POP1 PRKAA2 PLEKHG5 PLAU UNC5C UQCRC2 SOD2 ELMO2 PFKFB3 PSMA6 EP300 NUP62 LOX FOXRED1 MT-CO3 UCP1 NRG3 TRAP1 HSPD1 NDUFA6 SUCLG2 PLXNA3 LBP MRPS25 MRPS10 SCG2 SEMA4G MON1A TDRKH MRPL21 ASS1 CAVIN1 GCH1 SLIT2 PTCD3 PIGW RTN4R MRPL19 ATPAF2 MRPS27 NDUFA8 SEC13 COX4I2 PDE4B NUP50 CXCL12 NOP2 FER ATP1A2 CYB5R3 RAC3 MRPS21 TNF DUOXA1 MRPL23 MRPL46 COQ5 PRKCQ PFKFB1 GRIN2C NUP98 APEX2 BPGM EEF2KMT POLG MRPL39 IDH3A ANGPT1 RRS1 PCK2 SLAMF8 SLIRP DOCK2 MARS2 NDUFAF6 NDUFA3 TIPIN NFXL1 GBF1 MRPL45 CD36 NDUFS7 MRPL11 LGALS3 ME3 MCM4 MRPL44 SEMA4C WDR77 MTERF1 MT-ND4L NDUFAB1 SFXN2 CTNS IDH3G BDKRB2 GALK1 PTAFR GRIN2A FASN MRPL47 SLIT3 PNO1 PDGFA ABCD2 NTF3 BSG PRXL2C MRPL15 CCR8 NHP2 SUPV3L1 NDUFB1 MRPS30 NRP2 DHX29 NDUFAF2 MRPL24 L1CAM C5 EDN1 NUP210 HSP90AA1 HK1 MRPL10 NUP58 CCN3 GRWD1 SDHAF4 ATP6AP2 PFKP PDGFB HSP90AB1 BIN2 MT-CYB FH NINJ1 PIKFYVE ITGAV NOX4 NOS1AP CXCL14 MRPS34 MRPS31 PIK3CG DAP3 MRPL51 NUP85 LPAR1 PKD2 CSF3R NRG1 NDUFS6 MT-CO2 MRPS28 SLC37A4 NDUFA9 P2RX4 POLG2 PPIA HOMER3 GDNF RALA CXADR MT-ND3 COQ3 SIN3A PIK3CB FEN1 ELAC1 PLD1 NDUFB7 ATP5ME PRKAG2 SDHA COX7A2 PFKFB4 FGF7 NDUFB9 EFNA5 MRPS15 ALKBH1 AK3 ASF1B ERAL1 MRPS5 S100A8 AAAS NDUFAF4 CD34 ELAC2 NOS3 FGF8 MTRES1 SND1 NTN1 ACOX1 NUP35 MRPS7 DLAT ZC3H12A URB2 WNT7B PDHA1 CRTC3 MTPAP FASTKD2 AIMP2 ODC1 NDUFA13 IGFALS ROBO2 CBFA2T3 PTX3 NDUFS2 CYSLTR1 MT-ATP6 SPHK2 MCTS1 ARG2 SLC25A46 MT-ATP8 DNM2 SSBP1 SNCA SLC4A1 SLC2A6 IGF1 PTGS2 MRPL54 PSEN1 MAPK14 FARSB FOSL1 TSHZ3 GLUD1 PSME3 PRKAG3 ALKBH7 NUP205 SUCLA2 SEMA3F PTCD1 COX6A2 MTERF3 AGTR2 TRMT10C AKT1 TREX1 GLA ARPIN COX7B TRMT61B GPI ITGA1 PRKAA1 ARNT MRPL28 CHAF1A COA3 SEMA4B MCIDAS FAHD1 TFB1M NR4A1 TMEM126B RPS19 ABCD1 MCM2 ARMC6 MRPL3 RAC2 MRPL52 NDUFAF1 TACO1 GPD1 KHSRP EGR3 SEMA6D BCS1L CMTM7 RPP40 PLXNB3 ACTN3 RPUSD4 MET REXO2 DAZAP1 HIF1A SERPIND1 SEMA3E PNPT1 TRPM4 MT-CO1 CYC1 MRPS9 ITGB3 AS3MT HGF YME1L1 PRKCD RTN4IP1 HCRTR2 OGT ALDOB SCFD2 TNFRSF11A ATP5PD TFB2M ENTPD5 ENO4 CHRNA5 TPR SPG7 COX5A ITGA9 LACTB GPNMB MTERF2 SPRYD4

Column: Supplemental_Table_S2_REVISED.xlsx-Regulatory_Genes-Name
Genes (65): CAVIN1 MTERF3 FASTKD4 MTERF2 MTIF2 JUN MTO1 GPD2 NRIP1 GFM2 SPRYD4 PRORP POLRMT MTPAP SECISBP2 GRSF1 TUFM NOA1 CRTC1 DRG2 PPARGC1B YY1 PTCD2 EEFSEC MTIF3 LRPPRC POLG2 CRTC2 CRTC3 TFB2M TFAM POLG HSPD1 NRF1 TSHZ3 TFB1M JUND SSBP1 TDRKH PPARGC1A SPG7 MTERF1 LSM3 SLIRP CAMK4 PSMA6 NFATC1 SIRT1 TWNK CLK1 NOS3 GFM1 MCTS1 NFXL1 PTCD1 HNRNPK PTCD3 NELFE ERAL1 MEF2D MTG1 ATF2 DAZAP1 NHP2 LSM4

Column: Supplemental_Table_S2_REVISED.xlsx-Regulatory_Genes-ENS
Genes (70): MTIF3 TFB2M GFM2 LSM4 CAMK4 DAZAP1 EEFSEC GPD2 JUN SPG7 PRORP POLRMT MTO1 CEBPB NELFE TFAM YY1 HNRNPK NFE2L2 NOS3 DRG2 MEF2D TSHZ3 NRF1 TUFM MTERF3 CAVIN1 PRKAA2 PPARGC1A YME1L1 CLK1 PTCD3 LRPPRC ATF2 HSPD1 JUND NOA1 POLG PSMA6 TFB1M FASTKD4 CRTC2 MTG1 GFM1 SIRT1 MTERF2 MTIF2 MCTS1 PTCD2 SPRYD4 CRTC1 GRSF1 SLIRP MTPAP PTCD1 NFATC1 MTERF1 SECISBP2 NHP2 POLG2 NFXL1 PPARGC1B TDRKH TWNK CRTC3 NRIP1 LSM3 SSBP1 SIN3A ERAL1

Column: Supplemental_Table_S2_REVISED.xlsx-OXPHOS-gene
Genes (128): COA4 COX6B2 NDUFAF6 NDUFA13 ATP5PB COX4I1 COX8A NDUFS1 COX6C NDUFA1 BCS1L COX8C UQCRQ UQCR11 ATP5F1B ATPAF2 ATP5MC1 COX18 NDUFB1 UQCC1 SURF1 NDUFC1 COX7A2 ATP5F1D COA1 NDUFB6 NDUFAF4 NDUFS4 COX7C ATP5MGL NDUFAF3 NDUFAF1 NDUFB3 COX7A2L ATP5MF ATPAF1 NDUFA12 ATP5MG TMEM126B COX19 COX20 NDUFV2 NDUFA9 SDHB NDUFB9 SCO2 COX6A2 COA5 NDUFS5 NDUFAB1 SDHD NDUFA5 UQCRC2 UQCRC1 NDUFS6 COX5A COX7A1 UQCR10 NDUFS7 NDUFB8 COX4I2 ACAD9 SDHAF3 COXFA4 CYCS NDUFA6 COX7B2 NDUFA7 NDUFB11 COA7 NDUFS8 NDUFA10 NDUFB10 COA6 NDUFAF7 ATP5PD NDUFA3 COX15 NDUFB2 SDHAF2 NDUFC2 SCO1 CYC1 FOXRED1 COX11 SDHA UQCRH COX6B1 NDUFS2 NDUFB4 UQCRFS1 NUBPL NDUFA11 UQCC3 ATP5PO COA3 ATP5MC2 NDUFV1 TIMMDC1 ATP5F1A ATP5MJ NDUFA2 COX7B NDUFAF2 ATP5IF1 COX17 NDUFA8 NDUFS3 ATP5F1C ATP5ME SDHAF1 NDUFAF5 COX10 UQCRB COX6A1 COX14 NDUFB5 SDHAF4 ECSIT ATP5F1E ATP5PF NDUFV3 ATP5MC3 SDHC NDUFB7 ATP5MK UQCC2 COX5B

Column: Supplemental_Table_S2_REVISED.xlsx-OXPHOS-Ensembl_ID
Genes (126): COX19 NDUFA7 COX4I1 ATP5IF1 NDUFV3 NUBPL ATP5F1B COX11 NDUFB2 NDUFA13 ATP5MG ATP5MC3 COX6A1 ATP5F1C ECSIT NDUFA10 NDUFS5 COX6C UQCRH NDUFA2 NDUFS7 ATP5MJ SCO1 NDUFA12 CYC1 UQCRFS1 SDHAF4 UQCR10 ACAD9 ATP5MC1 SDHA CYCS ATPAF2 SDHC COX7A2 SDHD COA3 COX7B NDUFA6 COA7 SDHAF1 NDUFB7 NDUFC2 NDUFAF4 NDUFAF6 UQCRC1 ATP5MC2 NDUFB4 ATP5PB COX17 COX7A2L NDUFB9 NDUFV1 COX7B2 NDUFS8 COX7C UQCRC2 UQCC2 NDUFB8 NDUFS3 NDUFB1 ATP5PF UQCR11 ATP5MK SDHAF3 COX18 COA6 NDUFAF1 NDUFS4 NDUFB6 TMEM126B NDUFB10 NDUFAF2 COX8C ATP5F1E UQCRB NDUFA8 NDUFB11 ATP5ME NDUFA1 COXFA4 NDUFS2 NDUFS1 NDUFAF5 UQCRQ UQCC3 COA5 NDUFS6 NDUFB5 NDUFA11 NDUFAF7 NDUFAB1 ATPAF1 ATP5MGL FOXRED1 COA4 COX6A2 NDUFA3 SDHB COX8A COA1 BCS1L NDUFA9 UQCC1 COX5A COX5B NDUFB3 SDHAF2 ATP5PD NDUFC1 TIMMDC1 COX7A1 COX14 COX20 COX6B1 COX15 COX10 ATP5F1A ATP5F1D SURF1 COX6B2 ATP5PO COX4I2 NDUFA5 NDUFV2 NDUFAF3

Column: Supplemental_Table_S2_REVISED.xlsx-Mitochondrial_Ribosome-gene
Genes (78): MRPS9 MRPS21 MRPL4 MRPL27 MRPL17 MRPL33 MRPL3 MRPL12 MRPS22 MRPL55 MRPL44 MRPL18 MRPL38 MRPS18B MRPL45 MRPL24 MRPL53 MRPL19 MRPL52 MRPS18A MRPL50 MRPS23 MRPL30 MRPS28 MRPS2 MRPS5 MRPS7 MRPS15 MRPS14 MRPL39 MRPS25 MRPL36 MRPS27 MRPS30 MRPS33 MRPL1 MRPL51 MRPL20 MRPS16 MRPL21 MRPS12 MRPL47 MRPL32 MRPL23 MRPS35 MRPL43 MRPL14 MRPL41 MRPL28 MRPS17 MRPS10 MRPS6 MRPL37 MRPL48 MRPS26 MRPS18C MRPS34 MRPL40 MRPL16 MRPL22 MRPL11 MRPL46 MRPL13 MRPL35 MRPL2 LACTB MRPL42 MRPL10 MRPL49 MRPS11 MRPL54 MRPL34 KGD4 DAP3 MRPS24 MRPL15 MRPL9 MRPS31

Column: Supplemental_Table_S2_REVISED.xlsx-Mitochondrial_Ribosome-Ensembl_ID
Genes (76): MRPL20 MRPL15 MRPS31 MRPS25 MRPL24 MRPL21 MRPS12 MRPS6 MRPS9 MRPL11 MRPS26 MRPL40 MRPL2 MRPL17 MRPL34 MRPS30 MRPS2 MRPL18 MRPL50 MRPS7 MRPL44 MRPL23 MRPL33 MRPL16 MRPL41 MRPS16 MRPL47 MRPL48 MRPL38 MRPS33 MRPS18A MRPL28 MRPL4 MRPL45 MRPS15 MRPS22 MRPL53 MRPL19 MRPL10 MRPS24 MRPS14 MRPS17 MRPL27 MRPS10 MRPL32 MRPS5 MRPS34 MRPL51 MRPL52 MRPL14 MRPS11 MRPL9 MRPL3 MRPS23 MRPL36 MRPS28 MRPL12 LACTB MRPL54 MRPS35 MRPL39 MRPL37 MRPL30 MRPS21 MRPL13 MRPL43 MRPS18C MRPL46 MRPL42 MRPS27 MRPL22 MRPL55 DAP3 MRPL49 MRPL35 MRPL1
